Gene lists read by software from the paper's tables and supplementary files (Rummagene). Names were converted to human gene symbols, whatever the organism studied; row order is not kept.

Genes (9): BRAF, CCND1, LIMK1, LIMK2, MAP2K4, MAPK8, MAPK9, RAF1, STK36
Column: v1.xml-Table_1-Phenotype

Paper: PMC13633892
